Paper: PMC7503206
Source: Rummagene, which extracts columns of genes from supplementary tables. Genes are given as human symbols even where the study used another organism, and not in the table's order.

Column: MGG3-8-e1372-s001.docx-0-Gene
Caption: spermatogenesis failure, including CHD7. Fifty‐two genes contained in the panel are listed in Table **S1**  Table S1  Click here for additional data file
Genes (25): DNAAF2, DNAH9, DNAH11, DNAAF4, CCDC39, HSF2, GNRHR, LEP, FGFR1, DPY19L2, FGF8, HYDIN, DNAI1, DNAAF1, DNAH1, ETV5, AR, DNAAF3, CFTR, DNAH5, CATSPER1, DNAAF5, NR5A1, AURKC, CHD7

Column: MGG3-8-e1372-s001.docx-0-Gene_1
Caption: spermatogenesis failure, including CHD7. Fifty‐two genes contained in the panel are listed in Table **S1**  Table S1  Click here for additional data file
Genes (25): LEPR, RHOXF1, NANOS1, TACR3, PLCZ1, NSMF, KISS1R, ANOS1, PROKR2, SEPTIN12, ZMYND10, RSPH1, SUN5, SPATA16, RSPH9, SOHLH2, TAC3, RSPH4A, USP26, RHOXF2, SYCE1, WDR11, SLC26A8, ZMYND15, SYCP3
